Paper: PMC7217707
Gene lists read by software from the paper's tables and supplementary files (Rummagene). Names were converted to human gene symbols, whatever the organism studied; row order is not kept.

Column: sccaa-13-43.nxml--Gene
Caption: gene, a housekeeping gene, served as the control. The primer sequences are presented in **Table 2**  Sequence of Primers Used in the Evaluation of the Expression of Pluripotency and Immunomodulatory GenesIDOEGFHGFIL-10IL-6PGE-2OCT-4SOX-218S
Genes (5): EGF, IDO1, HGF, IL6, IL10
